Paper: PMC8139902
Source: Rummagene, which extracts columns of genes from supplementary tables. Genes are given as human symbols even where the study used another organism, and not in the table's order.

Column: 795_2020_Article_269.nxml--Antigen
Caption: formalin-fixed, paraffin-embedded (FFPE) sections of the primary tumor using the antibodies listed in Table **1**  The antibody used in this study and their resultsCK AE1/AE3WT1CD57PAX8CK7VIMENTINCD10P504SBRAF VE1CK20Ki-67
Genes (6): AMACR B3GAT1 KRT7 MME PAX8 WT1
